Gene lists read by software from the paper's tables and supplementary files (Rummagene). Names were converted to human gene symbols, whatever the organism studied; row order is not kept.

Genes (16): SREBF2 DNM3 LMTK1 HNRNPK LIN7A BACC1 ERAL1 GPC1 DNM1 GABRE LPP PPARGC1B DNM2 HOXB4 SLC39A7 AOPEP
Column: v1.xml-Table_2-Unnamed_9

Paper: PMC2745487
